Source: Rummagene, which extracts columns of genes from supplementary tables. Genes are given as human symbols even where the study used another organism, and not in the table's order.

Genes (17): AHRR CMTM2 CNTNAP3 CNTNAP3B CXCR1 CYP4F22 DAB2IP FCGR3B FEZ1 GPR15 LRRC43 NAV2 NXF3 PARD3 PI3 PODN VIPR2
Column: 269.nxml--trackingID
Caption: in HTP users (FDR-adjusted P value < 0.05, fold change > 1.5; Fig. 4A; **Table 2**)  Significantly up- or downregulated DEGs in NS versus HTP and CS versus HTP at 5% FDR as estimated by DESeq2GPR15NAV2FEZ1FCGR3BNXF3LRRC43PI3DAB2IPCXCR1DGKKCMTM2PODNVIPR2CNTNAP3CNTNAP3BCYP4F22PARD3AHRRLINC00599RP11–713M15.1

Genes (18): AHRR CMTM2 CNTNAP3 CNTNAP3B CXCR1 CYP4F22 DAB2IP DGKK FCGR3B FEZ1 GPR15 LRRC43 NAV2 NXF3 PARD3 PI3 PODN VIPR2
Column: 269.nxml--genename

Paper: PMC9398167
